Paper: PMC12642428 (part 4 of 4)
Gene lists read by software from the paper's tables and supplementary files (Rummagene). Names were converted to human gene symbols, whatever the organism studied; row order is not kept.

Column: media-5.xlsx-UpstreamRegulators_OverlapDEGs-900_overlap_DEGs_based_on_the_factors_from_Receptor_DEGs_siNT_vs_siVDR
Genes (855): ABL1 ACTL6A ACTN4 ACVRL1 ADAM10 ADAM12 ADAMTSL2 ADCYAP1 ADCYAP1R1 ADGRE2 ADIPOQ ADM2 ADORA2A AGT AHR AIP AKT1 ALK ALKBH5 AMBRA1 ANGPT2 ANGPTL4 ANLN ANO1 ANXA2 ANXA7 APC APEX1 APOE APP AR AREG ARHGAP31 ARID1A ARID2 ARID3A ARNT ARRB1 ARRB2 ATF1 ATF2 ATF3 ATF4 ATF6 ATG7 ATM ATP2B2 ATP8A2 AXIN1 BACE1 BACH1 BAG1 BANF1 BAP1 BARX2 BCL2L11 BCL3 BCL6 BDNF BGN BHLHE40 BMAL1 BMI1 BMP2 BMP4 BMP6 BMP7 BMPR1A BMPR2 BNIP3L BRAF BRCA1 BRD4 BSG BTG2 BTK C1QBP C9orf72 CALCA CAPN6 CASP8 CASR CAT CAV1 CBS CBX5 CBX7 CCL2 CCL5 CCN2 CCN5 CCND1 CCNE1 CD24 CD274 CD276 CD28 CD36 CD3E CD40 CD40LG CD44 CDC42 CDH1 CDK19 CDK2 CDK5 CDK6 CDK8 CDKN1A CDKN2A CDX2 CEACAM1 CEBPA CEBPB CEBPD CFLAR CGA CGAS CHD4 CHI3L1 CHUK CIP2A CISH CITED2 CKAP2L CLDN7 CLOCK CMTM3 CNR1 CNTF COL18A1 COL1A1 COPS5 CREB1 CREBBP CREM CRH CSF1 CSF2 CSF3 CSNK2A1 CTNNB1 CTNND1 CTSG CUL3 CUX1 CX3CL1 CXCL12 CXCR3 CXCR4 CYP1B1 DAXX DCAF1 DCLK1 DCN DDB1 DDX25 DDX5 DGCR8 DICER1 DIO2 DIO3 DKK1 DLL4 DLX1 DNMT3A DOCK8 DRD2 DUSP1 DUSP5 E2F1 E2F2 E2F3 E2F4 EDN1 EEF1A1 EGF EGFR EGLN1 EGLN2 EGR1 EGR2 EHF EIF2AK2 EIF2AK4 EIF3E ELAVL1 ELF3 ELF4 ELK1 ENG EOMES EP300 EP400 EPAS1 EPHA2 EPHB4 EPHX2 EPO ERBB2 ERBB3 ERBB4 ERG ERN1 ESR1 ESR2 ESRRA ETS1 ETS2 ETV3 ETV4 ETV5 ETV6 ETV7 EWSR1 EZH2 F2 F2R F2RL1 F3 F7 FABP1 FABP3 FABP4 FABP5 FADD FAM3C FAS FAT1 FBN1 FBXO32 FEV FGF1 FGF19 FGF2 FGF21 FGF9 FGFR1 FGFR2 FGFR4 FHL2 FKBP10 FLCN FLOT1 FLT1 FN1 FOS FOSB FOSL1 FOXA1 FOXC1 FOXC2 FOXM1 FOXO1 FOXO3 FOXO4 FSHB FSHR FTO FURIN GABPA GATA1 GATA3 GATA4 GCG GDF11 GDF15 GDF2 GDF9 GDNF GFI1 GH1 GHR GJA1 GLI1 GLI2 GLI3 GMNN GNA11 GNA12 GNAQ GNRH1 GPER1 GPI GPR15LG GPR39 GRB2 GRIN1 GRIN3A GRP GSK3B GSTO1 GUCY1B1 H2AZ1 HADH HCAR1 HCAR2 HDAC1 HDAC2 HDAC3 HDAC4 HDAC5 HDAC9 HELLS HES1 HGF HGS HIC1 HIF1A HIPK2 HLX HMG20A HMGA1 HMGA2 HMGB2 HMOX1 HNF1B HNF4A HNRNPAB HNRNPU HOXA5 HOXA9 HRAS HSF1 HSPB1 HSPB8 HSPG2 HTT HYAL1 ICAM1 ID2 ID3 IFI16 IFNA2 IFNB1 IFNE IFNG IFNL1 IGF1 IGF1R IGF2 IGF2BP1 IGF2BP2 IGF2BP3 IGFBP2 IGFBP5 IKBKB IKBKG IKZF1 IKZF3 IL10 IL10RA IL11 IL11RA IL13 IL15 IL17A IL1A IL1B IL1RN IL2 IL25 IL3 IL31 IL32 IL33 IL36G IL4 IL5 IL6 ILF3 IMMT INHA INHBA INPP5D INS INSR IPMK IRF3 IRF6 IRF9 IRGM IRS1 IRS2 ISG15 ITGA2 ITGA5 ITGA9 ITGB1 ITGB3 JAG1 JAK1 JAK2 JUN JUNB KAT2A KAT5 KAT6A KCNIP3 KDM1A KDM3A KDM3B KDM5B KIT KITLG KL KLF11 KLF15 KLF2 KLF4 KLF5 KLF6 KLF9 KMT2A KMT2D KRAS LACTB LAMA4 LDB1 LDLR LEF1 LEP LEPR LGALS1 LHX1 LIF LIN28A LIN28B LIN9 LIPE LLGL2 LMNA LMNB1 LMO2 LMX1B LPL LRP5 LYN MACROH2A1 MAGI1 MAP2K1 MAP2K3 MAP2K4 MAP2K5 MAP2K6 MAP2K7 MAP3K1 MAP3K7 MAP3K8 MAP4K1 MAPK1 MAPK11 MAPK14 MAPK3 MAPK7 MAPK8 MAPK9 MAX MDM2 MDM4 MECP2 MED1 MED12 MEDAG MEF2A MEF2C MEN1 MEOX2 MESP1 MET METTL3 MEX3A MFAP5 MGA MGAT3 MGP MIF MITF MKNK1 MMP1 MMP9 MRTFA MRTFB MSTN MTA1 MTOR MUC1 MUC4 MYB MYBL2 MYC MYCN MYD88 MYH9 MYO6 MYOD1 NANOG NAT10 NCOA2 NCOA5 NDP NDRG1 NDRG3 NEDD9 NEUROG1 NFAT5 NFATC1 NFATC2 NFATC3 NFE2L2 NFIC NFKB1 NFKB2 NFKBIA NGF NKX2-3 NKX2-5 NLRP3 NLRX1 NOTCH1 NOTCH3 NOTCH4 NPM1 NPPA NR1D1 NR1H3 NR1H4 NR3C1 NR3C2 NR4A1 NR4A3 NRAS NRF1 NRG1 NSD2 NSUN6 NTRK1 NTRK2 NTRK3 NUMB NUPR1 OAT OCLN ODC1 OGA OGT ORAI1 OSM OTUB1 PABPC1 PAF1 PAK2 PARP1 PAX7 PBRM1 PC PCGF2 PCK1 PCLAF PDCD1 PDE4D PDGFB PDK1 PDLIM2 PEAR1 PELP1 PER1 PER2 PF4 PGF PGR PHACTR1 PI3 PIAS1 PIK3R1 PIM1 PIN1 PITX2 PKM PLAT PLAU PLAUR PLG PLIN5 PLK1 PML PNPLA1 POLR3G POMC POSTN POU5F1 PPARA PPARD PPARG PPARGC1A PPIA PPRC1 PRDM2 PRDX6 PRKAA1 PRKAR2B PRKCA PRKCD PRKCI PRKCSH PRKG1 PRKN PRL PRMT1 PRMT5 PRNP PRRT2 PSEN1 PTAFR PTEN PTGER1 PTGER2 PTGER4 PTGFR PTGS1 PTGS2 PTH PTHLH PTK2 PTN PTP4A3 PTPRJ PTX3 QKI RAB7A RABL6 RAC1 RAD51 RAF1 RALA RANBP3L RARA RARB RARG RARRES2 RASSF1 RB1 RBL1 RBL2 RBMS1 RBPJ RC3H1 REL RELA REST RET RETN RETNLB RGS2 RHEB RHOA RIPK2 RIPK3 RLN2 RNF181 RNF187 RNF2 RNF31 ROCK1 ROR1 RPL13A RRAS2 RUNX1 RUNX2 RUNX3 RUVBL1 RXRA S100A6 S100A8 S100A9 SALL4 SASH1 SATB1 SDC2 SEMA7A SERPINB7 SERPINE1 SETDB1 SGK1 SHC1 SHH SIAH2 SIRT1 SIRT6 SKI SLC15A4 SLC22A5 SMAD2 SMAD3 SMAD4 SMAD7 SMARCA2 SMARCA4 SMARCA5 SMARCB1 SMPD1 SNAI1 SNAI2 SNCA SND1 SOCS1 SORL1 SOX1 SOX10 SOX11 SOX17 SOX2 SOX3 SOX4 SOX7 SOX9 SP1 SP3 SPARC SPDEF SPI1 SPP1 SPRY2 SRC SRF SSTR2 ST6GAL1 STAG2 STAT3 STAT5A STAT5B STAT6 STEAP3 STIM1 STING1 STK11 STX18 SUMO2 SUMO3 SUZ12 SYK TAC1 TAFAZZIN TAL1 TBX2 TBX3 TCF20 TCF3 TCF4 TCF7 TCF7L2 TCOF1 TCTN1 TEAD1 TEAD4 TET1 TET2 TFAP2A TFAP2C TFAP4 TFEB TFRC TGFA TGFB1 TGFB1I1 TGFB2 TGFB3 TGFBR1 TGFBR2 TGM2 TGS1 THBS1 THPO THRA THRB TIA1 TICAM1 TIMP3 TJP1 TLR2 TLR3 TLR4 TLR9 TNC TNF TNFAIP8 TNFRSF10B TNFRSF1A TNFRSF9 TNFSF10 TNFSF11 TNFSF13B TNFSF14 TOR1AIP1 TOX TP53 TP63 TP73 TPH1 TRA2B TRAF2 TRAF6 TREM1 TREM2 TRIM28 TRIM37 TRPA1 TRPS1 TSC1 TSC2 TSC22D3 TUG1 TWF1 TWIST1 TXN UBE2M UBR2 UCHL1 UCP1 UPF1 USP36 USP37 USP7 USP8 UXT VAV1 VAV2 VCAN VDR VEGFA VHL VIM WBP2 WNT1 WNT3A WNT5A WNT7A WT1 WWTR1 XBP1 XDH YAP1 YBX1 YY1 ZBTB16 ZBTB18 ZC3H11A ZC3H12A ZEB1 ZFP36 ZMPSTE24 ZNF217 ZNF750 ZNF768

Column: media-5.xlsx-UpstreamRegulators_OverlapDEGs-900_overlap_DEGs_based_on_the_factors_from_Ligand-Receptor_DEGs_siNT_1_25_vs_siVDR_1_25
Genes (855): ABL1 ACTL6A ACTN4 ACVRL1 ADAM10 ADAM12 ADAMTSL2 ADCYAP1 ADCYAP1R1 ADGRE2 ADIPOQ ADM2 ADORA2A AGT AHR AIP AKT1 ALK ALKBH5 AMBRA1 ANGPT2 ANGPTL4 ANLN ANO1 ANXA2 ANXA7 APC APEX1 APOE APP AR AREG ARHGAP31 ARID1A ARID2 ARID3A ARNT ARRB1 ATF1 ATF2 ATF3 ATF4 ATF6 ATG7 ATM ATP2B2 ATP8A2 AXIN1 BACE1 BACH1 BAG1 BANF1 BAP1 BARX2 BCL2L11 BCL3 BCL6 BDNF BGN BHLHE40 BMAL1 BMI1 BMP2 BMP4 BMP6 BMP7 BMPR1A BMPR2 BNIP3L BRAF BRCA1 BRD4 BSG BTG2 BTK C1QBP C9orf72 CALCA CAPN6 CASP8 CASR CAT CAV1 CBS CBX5 CBX7 CCL2 CCL5 CCN2 CCN5 CCND1 CCNE1 CD24 CD274 CD276 CD28 CD36 CD3E CD40 CD40LG CD44 CDC42 CDH1 CDK19 CDK2 CDK5 CDK6 CDK8 CDKN1A CDKN2A CDX2 CEACAM1 CEBPA CEBPB CEBPD CFLAR CGA CGAS CHD4 CHI3L1 CHUK CIP2A CISH CITED2 CKAP2L CLDN7 CLOCK CMTM3 CNR1 CNTF COL18A1 COL1A1 COPS5 CREB1 CREBBP CREM CRH CSF1 CSF2 CSF3 CSNK2A1 CTNNB1 CTNND1 CTSG CUL3 CUX1 CX3CL1 CXCL12 CXCR3 CXCR4 CYBB CYP1B1 DAXX DCAF1 DCLK1 DCN DDB1 DDX25 DDX5 DGCR8 DICER1 DIO2 DIO3 DKK1 DLL4 DLX1 DNMT3A DOCK8 DRD2 DUSP1 DUSP5 E2F1 E2F2 E2F3 E2F4 EDN1 EEF1A1 EGF EGFR EGLN1 EGLN2 EGR1 EGR2 EHF EIF2AK2 EIF2AK4 EIF3E ELAVL1 ELF3 ELF4 ELK1 ENG EOMES EP300 EP400 EPAS1 EPHA2 EPHB4 EPHX2 EPO ERBB2 ERBB3 ERBB4 ERG ERN1 ESR1 ESR2 ESRRA ETS1 ETS2 ETV3 ETV4 ETV5 ETV6 ETV7 EWSR1 EZH2 F2 F2R F2RL1 F3 F7 FABP1 FABP3 FABP4 FABP5 FADD FAM3C FAS FAT1 FBN1 FBXO32 FEV FGF1 FGF19 FGF2 FGF21 FGF9 FGFR1 FGFR2 FGFR4 FHL2 FKBP10 FLCN FLOT1 FLT1 FN1 FOS FOSB FOSL1 FOXA1 FOXC1 FOXC2 FOXM1 FOXO1 FOXO3 FOXO4 FSHB FSHR FTO FURIN GABPA GATA1 GATA3 GATA4 GCG GDF11 GDF15 GDF2 GDF9 GDNF GFI1 GH1 GHR GJA1 GLI1 GLI2 GLI3 GMNN GNA11 GNA12 GNAQ GNRH1 GPER1 GPI GPR15LG GPR39 GRB2 GRIN1 GRIN3A GRP GSK3B GSTO1 GUCY1B1 H2AZ1 HADH HBEGF HCAR1 HCAR2 HDAC1 HDAC2 HDAC3 HDAC4 HDAC5 HDAC9 HELLS HES1 HGF HGS HIC1 HIF1A HIPK2 HLX HMG20A HMGA1 HMGA2 HMGB2 HMOX1 HNF1B HNF4A HNRNPAB HNRNPU HOXA5 HOXA9 HRAS HSF1 HSPB1 HSPB8 HSPG2 HTT HYAL1 ICAM1 ID2 ID3 IFI16 IFNA2 IFNB1 IFNE IFNG IFNL1 IGF1 IGF1R IGF2 IGF2BP1 IGF2BP2 IGF2BP3 IGFBP2 IGFBP5 IKBKB IKBKG IKZF1 IKZF3 IL10 IL10RA IL11 IL11RA IL13 IL15 IL17A IL1A IL1B IL1RN IL2 IL25 IL3 IL31 IL32 IL33 IL36G IL4 IL5 IL6 ILF3 IMMT INHA INHBA INPP5D INS INSR IPMK IRF3 IRF6 IRF9 IRGM IRS1 IRS2 ISG15 ITGA2 ITGA5 ITGA9 ITGB1 ITGB3 JAG1 JAK1 JAK2 JUN JUNB KAT2A KAT5 KAT6A KCNIP3 KDM1A KDM3A KDM3B KDM5B KIT KITLG KL KLF11 KLF15 KLF2 KLF4 KLF5 KLF6 KLF9 KMT2A KMT2D KRAS LACTB LAMA4 LDB1 LDLR LEF1 LEP LEPR LGALS1 LHX1 LIF LIN28A LIN28B LIN9 LIPE LLGL2 LMNA LMNB1 LMO2 LMX1B LPL LRP5 LYN MACROH2A1 MAGI1 MAP2K1 MAP2K3 MAP2K4 MAP2K5 MAP2K6 MAP2K7 MAP3K1 MAP3K7 MAP3K8 MAP4K1 MAPK1 MAPK11 MAPK14 MAPK3 MAPK7 MAPK8 MAPK9 MAX MDM2 MDM4 MECP2 MED1 MED12 MEDAG MEF2A MEF2C MEN1 MEOX2 MESP1 MET METTL3 MEX3A MFAP5 MGAT3 MGP MIF MITF MKNK1 MMP1 MMP9 MRTFA MRTFB MSTN MTA1 MTOR MUC1 MUC4 MYB MYBL2 MYC MYCN MYD88 MYH9 MYO6 MYOD1 NANOG NAT10 NCOA2 NCOA5 NDP NDRG1 NDRG3 NEDD9 NEUROG1 NFAT5 NFATC1 NFATC2 NFATC3 NFE2L2 NFIC NFKB1 NFKB2 NFKBIA NGF NKX2-3 NKX2-5 NLRP3 NLRX1 NOTCH1 NOTCH3 NOTCH4 NPM1 NPPA NR1D1 NR1H3 NR1H4 NR3C1 NR3C2 NR4A1 NR4A3 NRAS NRF1 NRG1 NSD2 NSUN6 NTRK1 NTRK2 NTRK3 NUMB NUPR1 OAT OCLN ODC1 OGA OGT ORAI1 OSM OTUB1 PABPC1 PAF1 PAK2 PARP1 PAX2 PAX7 PBRM1 PC PCGF2 PCK1 PCLAF PDCD1 PDE4D PDGFB PDK1 PDLIM2 PEAR1 PELP1 PER1 PER2 PF4 PGF PGR PHACTR1 PI3 PIAS1 PIK3R1 PIM1 PIN1 PITX2 PKM PLAT PLAU PLAUR PLG PLIN5 PLK1 PML PNPLA1 POLR3G POMC POSTN POU5F1 PPARA PPARD PPARG PPARGC1A PPIA PPRC1 PRDM2 PRDX6 PRKAA1 PRKAR2B PRKCA PRKCD PRKCI PRKCSH PRKG1 PRKN PRL PRMT1 PRMT5 PRNP PRRT2 PSEN1 PTAFR PTEN PTGER1 PTGER2 PTGER4 PTGFR PTGS1 PTGS2 PTH PTHLH PTK2 PTN PTP4A3 PTX3 QKI RAB7A RABL6 RAC1 RAD51 RAF1 RALA RANBP3L RARA RARB RARG RARRES2 RASSF1 RB1 RBL1 RBL2 RBMS1 RBPJ RC3H1 REL RELA REST RET RETN RETNLB RHEB RHOA RIPK2 RIPK3 RLN2 RNF181 RNF187 RNF2 RNF31 ROCK1 ROR1 RPL13A RRAS2 RUNX1 RUNX2 RUNX3 RUVBL1 RXRA S100A6 S100A8 S100A9 SALL4 SASH1 SATB1 SDC2 SEMA7A SERPINB7 SERPINE1 SETDB1 SGK1 SHC1 SHH SIAH2 SIRT1 SIRT6 SKI SLC15A4 SLC22A5 SMAD2 SMAD3 SMAD4 SMAD7 SMARCA2 SMARCA4 SMARCA5 SMARCB1 SMPD1 SNAI1 SNAI2 SNCA SND1 SOCS1 SORL1 SOX1 SOX10 SOX11 SOX17 SOX2 SOX3 SOX4 SOX7 SOX9 SP1 SP3 SPARC SPDEF SPI1 SPP1 SPRY2 SRC SRF SSTR2 ST6GAL1 STAG2 STAT3 STAT5A STAT5B STAT6 STEAP3 STIM1 STING1 STK11 STX18 SUMO2 SUMO3 SUZ12 SYK TAC1 TAF4 TAFAZZIN TAL1 TBX2 TBX3 TCF20 TCF3 TCF4 TCF7 TCF7L2 TCOF1 TCTN1 TEAD1 TEAD4 TET1 TET2 TFAP2A TFAP2C TFAP4 TFEB TFRC TGFA TGFB1 TGFB1I1 TGFB2 TGFB3 TGFBR1 TGFBR2 TGM2 TGS1 THBS1 THPO THRA THRB TIA1 TICAM1 TIMP3 TJP1 TLR2 TLR3 TLR4 TLR9 TNC TNF TNFAIP8 TNFRSF10B TNFRSF1A TNFRSF9 TNFSF10 TNFSF11 TNFSF13B TNFSF14 TOR1AIP1 TOX TP53 TP63 TP73 TPH1 TRA2B TRAF2 TRAF6 TREM1 TREM2 TRIM28 TRIM37 TRPA1 TRPS1 TSC1 TSC2 TSC22D3 TUG1 TWF1 TWIST1 TXN UBE2M UBR2 UCHL1 UCP1 UPF1 USP36 USP37 USP7 USP8 UXT VAV1 VAV2 VCAN VDR VEGFA VHL VIM WBP2 WNT1 WNT3A WNT5A WNT7A WT1 WWTR1 XBP1 XDH YAP1 YBX1 YY1 ZBTB16 ZBTB18 ZC3H11A ZC3H12A ZEB1 ZFP36 ZMPSTE24 ZNF217 ZNF750 ZNF768

Column: media-6.xlsx-pLentiVeh-promoterOverlap
Genes (108): ABCF3 ABL1 AMIGO2 ANGPT1 APOLD1 ARB2A BHLHE40 BRD2 C4orf51 CCDC174 CCN1 CDKN1B CDKN2AIP CDKN2C CITED2 CLCF1 CLP1 CMC1 CPEB2 CTSC DDX60L DIPK1A DST EGLN2 EIF2AK4 EMX2 ERCC1 ESYT2 ETV5 FAF1 FAM107B FBXL17 FNDC3A FZD2 GNAI2 HAS2 HINFP HMGA1 HOXA10 HOXA9 HOXD8 HS3ST3B1 IGFBP7 IL17B INPPL1 INSIG1 JKAMP KCTD11 KHDRBS3 MAD2L1 MSL2 MTF1 MTTP NEGR1 NME6 NR2F2 NREP NXT1 OCEL1 OSGIN1 OXSR1 PABPC1 PDGFRA PHF13 PICALM PMM1 POLD4 PPP3CA PRKAG2 PRRX1 PSRC1 PTPN23 RAI14 RANGAP1 RNF138 RNF227 RTN4 RUSC2 SAMD4A SERPINE1 SERTAD3 SLC22A4 SLC2A1 SNRPA1 SPP1 SRF TENT4A TGIF1 TINF2 TMED10 TMEM106B TMEM186 TMEM242 TPX2 TRIM34 TRIM56 TRIQK TXNDC11 TXNRD1 WDR74 WRAP53 XXYLT1 ZBTB20 ZBTB26 ZBTB38 ZKSCAN5 ZNF564 ZNF799

Column: media-6.xlsx-pLenti125-promoterOverlap
Genes (950): AAAS ABCD3 ABCD4 ABCF3 ABHD12 ABHD18 ABL1 ACBD5 ACIN1 ACO1 ACTL10 ACTR3 ACVR1 ADAMTS7 ADAR ADD3 ADI1 ADM ADRB2 ADSL AGAP3 AGO2 AHCYL1 AKIRIN1 AKR1B15 ALCAM ALDH3A2 ALDH7A1 ALG14 AMD1 AMPD3 ANAPC15 ANG ANGEL2 ANGPT1 ANKRD10 ANTXR2 ANXA2 ANXA4 ANXA5 AP2S1 APAF1 APOLD1 APPL2 ARB2A ARHGAP12 ARHGAP20 ARHGAP24 ARHGEF2 ARIH1 ARL16 ARL2BP ARMC6 ARRDC4 ASAP1 ASF1B ASH1L ASXL1 ATG5 ATIC ATL1 ATL3 ATOSA ATOSB ATP11B ATP13A1 ATP23 ATP2B1 ATP5IF1 ATP5PB ATP6V1A ATP6V1E2 ATXN1 AVPI1 AZI2 AZIN1 B3GALNT2 B3GALT6 BBLN BBOF1 BCAR3 BCL3 BHLHE40 BHLHE41 BMPER BMPR1A BRD2 BSDC1 BTBD10 BTBD3 BZW1 C11orf65 C14orf132 C17orf58 C1QTNF3 C20orf96 C22orf39 C4orf51 C6orf136 CAB39 CACFD1 CACUL1 CAGE1 CAMK2D CAP1 CASC3 CAV1 CAVIN3 CAVIN4 CBLN3 CCDC150 CCDC174 CCSER2 CD248 CD274 CD55 CD59 CD63 CD68 CDC123 CDC14A CDC26 CDC42EP2 CDK13 CDK16 CDK8 CDKN1B CDKN2AIP CDKN2C CDV3 CEBPB CEP152 CERK CES2 CFAP20 CFLAR CHMP7 CITED2 CKAP4 CLCF1 CLN8 CLOCK CNDP2 CNIH1 CNOT2 CNOT4 COL12A1 COPS4 COQ2 CORO1C CORO2B COX7A2L CPEB2 CPEB4 CPED1 CREBL2 CSRNP2 CSRP2 CTBP2 CTDSP2 CTDSPL CTH CTNNBIP1 CTR9 CTSC CTSL CWC22 CXXC5 CYB561D2 CYB5D2 CYP20A1 CYP46A1 CYREN CYTH2 DAD1 DAXX DAZAP1 DCAF11 DDAH2 DDHD2 DDIT4 DDX10 DEDD2 DENND3 DENND4A DEPTOR DGKH DHPS DIPK1A DIPK2A DISP1 DIXDC1 DLG1 DNAAF10 DNAI3 DNAJB1 DNAJC13 DONSON DST DTNA DUSP1 DUSP14 DUSP16 DUSP5 DUT DYNLT1 DZIP3 E2F3 E2F7 E4F1 EBAG9 EDEM3 EDN1 EEF1A1 EEF1G EEPD1 EGLN2 EGR3 EIF2AK4 EIF2S2 EIF3D EIF4G1 ELF1 ELF2 ELP6 EMC10 EMILIN1 EML6 EMP1 EMX2 ENAH ENOSF1 ENY2 EPB41L2 EPHA4 EPHB3 EPN2 EPS8 ERBB3 ERCC1 ERP44 ESM1 ETFBKMT ETFDH ETV5 EXOSC3 EZR FAF1 FAH FAHD2A FAM107B FAM131B FARP2 FAS FAT4 FBN1 FBXL17 FBXO11 FBXO31 FBXO7 FCHO2 FCRLB FDFT1 FGF5 FGF9 FJX1 FKBP2 FKBP9 FLRT2 FN1 FNDC3B FOCAD FOSB FOSL1 FOXC2 FOXL1 FOXL2 FOXL2NB FOXO3 FPGS FST FYN FZD7 G2E3 G3BP2 GABPA GABPB2 GADD45A GALNT15 GAPDH GCAT GCLC GFM1 GGA1 GK5 GLB1 GLRX GLS GNA13 GNPNAT1 GOLGA1 GOLGA7 GOLIM4 GPAA1 GPD2 GPR137 GPR176 GPX4 GREM1 GREM2 GRK6 GRPEL1 GRSF1 GRWD1 GSE1 GSK3A GSTP1 GYPC H1-4 H2AC17 H2BC5 H2BC9 HAS2 HAX1 HDAC5 HDAC7 HECTD1 HERPUD1 HESX1 HEXIM1 HEXIM2 HIC1 HIP1 HIVEP1 HMG20B HMGB2 HMGXB3 HNRNPA0 HNRNPR HOXA6 HOXD8 HP1BP3 HRH1 HS3ST3B1 HSDL2 HSP90AB1 HSPA13 HSPA6 HSPBAP1 IDE IDH2 IDI1 IFNGR1 IGFBP6 IGFBP7 IKBKE IL17B IMPA2 INPP4B INPPL1 INSIG1 INSIG2 INVS IRAK2 IRF2BP2 IRF3 IRS1 ISCA1 IST1 ITPRIP IZUMO1 JAG1 JAM2 JKAMP KANK1 KANSL1 KANSL1L KAT8 KATNA1 KBTBD2 KCNE4 KCTD2 KCTD7 KHDRBS3 KIF23 KIF2C KLF10 KLF12 KLF3 KLF5 KLHDC8B KLHL21 KLHL24 KLHL25 KLHL26 KMT2E KPNA5 KPNA7 KRT34 KRTAP2-1 LAMC1 LAPTM4A LARGE1 LBH LCMT1 LDAH LDHA LGALS1 LIMD1 LIMS1 LMCD1 LNPEP LOC728743 LOX LPXN LRFN4 LRIG3 LRP1 LRP10 LRRC1 LRRC40 LRRFIP2 LRTOMT LTBP1 LYNX1 LYRM1 MAD2L1 MAEA MALT1 MAML3 MAMSTR MAN1A1 MAN1B1 MAN1C1 MAP3K7CL MAPK3 MAPK8IP3 MAPKAPK3 MARCHF6 MARCKS MAT2B MBD2 MBNL1 MC1R MCM8 MEAK7 MED21 MED30 MEIS2 MELTF METAP2 MEX3B MEX3C MFSD11 MGAT1 MGAT5 MICA MICAL2 MIER1 MIMS1 MITF MNT MOGS MRGBP MROH1 MRPL21 MRPS26 MRPS31 MSANTD2 MSL2 MT2A MTCL1 MTCL2 MTF1 MTFR1L MTHFD1 MTMR12 MTOR MTTP MUTYH MXRA8 MYBL1 MYLK MYNN MYO9B NAA15 NAA16 NAB2 NAGLU NAMPT NAP1L1 NASP NBPF3 NCEH1 NCKAP5L NCOA7 NDUFA7 NDUFB9 NDUFC1 NDUFS6 NDUFV3 NEDD9 NEGR1 NEK1 NET1 NEURL4 NEXN NFATC4 NFE2L2 NFIL3 NFKBIA NFKBIZ NGLY1 NIFK NME2 NME6 NOC3L NOP53 NPEPPS NPR3 NQO2 NR1D1 NR2F2 NR3C1 NR6A1 NRDE2 NREP NRXN3 NSUN6 NUCLEOLIN NUDCD2 NUDT8 NUTF2 NXNL2 NXT1 OCEL1 OCLN ODR4 OGFRL1 OSBPL3 OSGIN1 OTULINL OXSR1 P4HA2 P4HTM PABPC1 PACSIN3 PAGR1 PALLD PAM PANK3 PAPSS1 PAPSS2 PARP2 PCDH7 PCGF5 PCK2 PDE4C PDE8A PDGFRA PDIA4 PDLIM5 PDLIM7 PFDN5 PFKFB4 PGD PGRMC2 PHAX PHF11 PHF13 PHF23 PHLDA1 PHLDA2 PHLPP1 PHYH PICALM PIK3R1 PIKFYVE PIM1 PITPNC1 PJVK PLCG1 PLEC PLEKHA2 PLEKHB2 PLEKHF2 PLEKHO2 PLK2 PLK3 PLOD2 PMAIP1 PMM1 POLD1 POLD4 POLDIP3 PPM1J PPP1R12C PPP1R18 PPP2CA PPP2R5B PPP2R5C PPP3CA PPTC7 PRDX1 PRELID3A PRIM2 PRKAG2 PRMT2IP PRORP PRPF8 PRPSAP1 PRRT2 PRRX1 PSD3 PSMA5 PSMB2 PSMB5 PSMC4 PSMC5 PSMD2 PSME3 PSMG1 PSRC1 PTBP3 PTDSS1 PTPN1 PTPN12 PTPN13 PTPN14 PTPN23 PTPN4 PTPRM PTTG1IP QRICH1 RAB10 RAB1B RAB23 RAB8B RAD54L2 RAD9A RAD9B RAF1 RAI14 RALBP1 RARA RASA1 RASA2 RASAL2 RAVER1 RBFOX2 RBM15 RBM24 RBPJ RDH14 REL RELT RFFL RGL1 RGS2 RHOA RHOBTB3 RHOT1 RIGI RIN2 RIOK3 RND2 RNF146 RNF19A RNF227 RNPEP ROCK1 ROM1 RP2 RPEL1 RPL26 RPL37 RPS5 RRS1 RSAD1 RSBN1L RUFY3 RUMY2 RUMY3 RUNX1 RUSC2 RWDD1 S100A3 S100PBP S1PR1 SALL1 SAP30 SART1 SEC23A SEMA3C SEMA5A SEMA6D SERPINB6 SERPINE1 SERTAD2 SERTAD3 SF3B1 SFR1 SGK1 SIRT5 SIVA1 SLC16A3 SLC1A4 SLC1A5 SLC22A23 SLC22A4 SLC23A3 SLC25A30 SLC25A37 SLC25A45 SLC2A11 SLC33A2 SLC35A1 SLC35E4 SLC39A14 SLC44A1 SLC4A4 SLC4A7 SLC9A8 SLK SMAD1 SMAD6 SMAD7 SMARCA5 SMARCD2 SMIM14 SMNDC1 SMPDL3A SNAI2 SNRNP48 SNRPA1 SNRPG SNX2 SNX21 SNX33 SOD1 SOX12 SP1 SP4 SPARC SPATA13 SPATA9 SPATS2L SPHK1 SPP1 SPRED2 SPRY1 SPRY2 SPTBN1 SPTLC2 SQSTM1 SRGAP1 SRR SRRM1 SSBP3 SSC5D SSPN ST20-MTHFS ST3GAL1 STAM2 STARD13 STK10 STK38L STN1 STRN STX10 STX18 SULF1 SUMF2 SWAP70 SWT1 SYNCRIP SYNPO SYNRG TACC2 TADA1 TAGLN2 TARS1 TASOR2 TATDN3 TBC1D2 TBC1D4 TBP TBPL1 TBX3 TBXAS1 TCF3 TCF4 TENT5A TFAM TFB1M TFB2M TGFBR1 TGFBR2 TGFBR3 TGIF1 THAP3 THAP7 THBS1 THOC6 THRAP3 TIGD4 TIMM9 TIMP2 TINF2 TIPARP TLR4 TMCO6 TMEM106B TMEM165 TMEM186 TMEM205 TMEM244 TMEM267 TMX1 TNFAIP3 TNS2 TOP1 TOR3A TP53BP1 TPBG TPMT TPX2 TRAF4 TRAPPC3 TRAPPC6B TRERF1 TRIB1 TRIM24 TRIM34 TRIM38 TRIM56 TRIM7 TRIOBP TRIQK TRPC4 TSC22D2 TTC7A TUBA1C TUBB3 TUBB4B TUBB6 TWSG1 TXLNG TXN TXNDC11 TXNDC15 TXNDC9 TXNRD1 UACA UBAP1 UBB UBC UBE2N UBL5 UBR2 UCKL1 UGCG UGDH UNC45A UPP1 USF1 USO1 USP21 USP34 USP35 USP45 USPL1 VAMP4 VAV2 VEGFA VEZF1 VGLL4 VPS11 VPS26A VPS26C VPS53 WASHC2C WASL WBP1L WDR55 WDR74 WDR75 WDTC1 WFDC3 WHAMM WNK1 WNT5A WRAP53 XBP1 XKR8 XPC XRCC4 YAP1 YIF1A YLPM1 YME1L1 YPEL5 YTHDF3 ZBTB14 ZBTB20 ZBTB21 ZBTB26 ZBTB38 ZBTB7B ZC2HC1C ZC3H18 ZDHHC7 ZEB1 ZFAT ZFHX4 ZFP36 ZFP36L1 ZFP36L2 ZMIZ2 ZMYM2 ZMYM5 ZNF155 ZNF184 ZNF217 ZNF227 ZNF250 ZNF256 ZNF260 ZNF263 ZNF302 ZNF367 ZNF410 ZNF446 ZNF473 ZNF491 ZNF511 ZNF527 ZNF575 ZNF584 ZNF600 ZNF700 ZNF701 ZNF703 ZNF706 ZNF79 ZNF799 ZNF83 ZSCAN2 ZSWIM4 ZSWIM6
